Paper: PMC3135565
Source: Rummagene, which extracts columns of genes from supplementary tables. Genes are given as human symbols even where the study used another organism, and not in the table's order.

Column: 1476-4598-10-74.nxml--Synonym1
Caption: in S3 cells (Additional file 2). Therefore complexes were purified from untreated cells and **1**  Proteins identified by LC-MS/MS of cut bands in the Ku86 complexKu70Ku86SPT16WRNLAP2ATOP1PARP-1DDX17
Genes (6): DDX17 PARP1 SUPT16H TOP1 WRN XRCC5
